Paper: PMC5664265
Gene lists read by software from the paper's tables and supplementary files (Rummagene). Names were converted to human gene symbols, whatever the organism studied; row order is not kept.

Column: 7394869.f1.docx-0-Gene
Caption: Table S1. Primers designed for quantitative real time PCR (qPCR)
Genes (14): DGAT1, GAPDH, FASN, MRPL39, BCL2, LPL, PLIN3, PCNA, PLIN2, GPAT4, SCD, UXT, FABP4, SREBF1
